Paper: PMC7339176
Gene lists read by software from the paper's tables and supplementary files (Rummagene). Names were converted to human gene symbols, whatever the organism studied; row order is not kept.

Column: JCMM-24-7313-s001.doc-1-Antibody
Caption: Nuclear. Hyamine hydroxide was purchased from ICN Radiochemicals. Primer information was listed in Table **S1**  Table S1‐S2  Click here for additional data file
Genes (6): ACTB, AKT1, CYP11A1, HSD11B1, HSD3B1, SMN1
